Paper: PMC8329288
Source: Rummagene, which extracts columns of genes from supplementary tables. Genes are given as human symbols even where the study used another organism, and not in the table's order.

Column: 41419_2021_3985_MOESM4_ESM.docx-0-Table_S3_Primary_and_secondary_antibodies
Caption: GAPDH was used as a control. The antibodies used are listed in Supplementary Table **S3**  Table S3
Genes (8): CDK4, APOL1, CCND1, MYC, HES5, GAPDH, CDK6, HES1
